Paper: PMC6047736
Source: Rummagene, which extracts columns of genes from supplementary tables. Genes are given as human symbols even where the study used another organism, and not in the table's order.

Column: v1.xml-Table_1-Unnamed_1
Genes (6): TEAD1, TEAD2, TEAD3, TEAD4, USP9X, YAP1
